Paper: PMC7769650
Gene lists read by software from the paper's tables and supplementary files (Rummagene). Names were converted to human gene symbols, whatever the organism studied; row order is not kept.

Column: BMRI2020-8826456.nxml--Unnamed_0
Caption: with APC or TP53 mutation were prone to have the m6A regulatory gene CNVs/mutation (**Table 2**)  Correlation of m6A regulatory genes' CNVs/Mut and common genes' mutationAPCMUTTP53KRASNRASMSI statusMSS
Genes (6): APC, KRAS, MMUT, NRAS, SIL1, TP53
